Paper: PMC11333736
Gene lists read by software from the paper's tables and supplementary files (Rummagene). Names were converted to human gene symbols, whatever the organism studied; row order is not kept.

Column: 41598_2024_70184_MOESM1_ESM.docx-1-Gene
Genes (16): MT-ND1, CRTAM, GBP2, EZR, SYTL3, SLC7A5, KLRB1, SH2D2A, PSME2, IFNG, HLA-DRB1, CTSW, CLEC2D, SLA2, TOX, NKG7
